Paper: PMC7585451
Gene lists read by software from the paper's tables and supplementary files (Rummagene). Names were converted to human gene symbols, whatever the organism studied; row order is not kept.

Column: CHAOEH-000030-081104_1.nxml--Protein
Caption: is an example of a protein triggered by three proteins in the lungs. In **Table I**  Multi-organ propagation of perturbations. Proteins mainly expressed outside the lungs are significantly perturbed during diffusive processes that have started at other proteins expressed in the lungs. Act. is the number of lung proteins activators, ptot is the sum of the probabilities of finding the diffusive particle at this protein, and tmean is the average time of activation (see the text for explanations). The tissues of main expression are selected among the ones with the highest Consensus Normalized eXpression (NX) levels by combining the data from the three transcriptomics datasets (HPA, GTEx, and FANTOM5) using the internal normalization pipeline.49 Boldface denotes the highest value in each of the columnsPKP2CEP43CEP135TLE5RETREG3RBM41PRIM2MIPOL1REEP6HOOK1CENPFATP5METRIM59MARK1SLC27A2
Genes (15): ATP5ME, CENPF, CEP135, CEP43, HOOK1, MARK1, MIPOL1, PKP2, PRIM2, RBM41, REEP6, RETREG3, SLC27A2, TLE5, TRIM59
